Gene lists read by software from the paper's tables and supplementary files (Rummagene). Names were converted to human gene symbols, whatever the organism studied; row order is not kept.

Genes (1160): LAMA2 POC1A ZNRF3 DTX3 ARK2C LRRC40 FOXP2 GLI1 RMC1 C6orf15 SLC25A21 SLC39A6 AVIL SCAND1 DPP10 SMARCD2 HLA-DMA H4C3 HTR1A LRP1 EEF1AKMT3 ST3GAL2 NUTM2G MCU PSORS1C2 ALDOA RIOK3 FAM120B TECR DDAH1 STAC3 HIF1A B3GALNT2 APOM ARMH3 PGPEP1 RNF5 SH3GL3 CYP27B1 SIL1 CCHCR1 SHISA6 MRPL52 GNAO1 FAM53A TPM1 FKBPL FGF18 RUSF1 FBXW5 SLC35G5 RP1L1 TSNAX ATAD5 STRN4 KCNIP2 EVI2B ATRIP PCDH9 GFPT1 RAB19 CDCP1 ARL6IP4 SUGP1 BRD3 NPIPB8 CYTH2 COPS5 DNAJB1 COMMD7 HLA-F CTU2 NANS IHO1 ZNF638 MTMR9 SETD3 RRP7A MMP14 DUSP13B SPPL3 BMAL1 SIM1 VRTN POLR3GL KIF3B PPP4C RPS27L SLC35G1 CLEC18A PCNX3 RALY PRKD2 ZNF683 TAS2R16 DUOXA1 CLEC3B PRDM4 BAZ1B TASOR PTPRG H2BC1 RPL35 POU4F2 NPM3 MIPOL1 OR2H1 GAK PTH ZNF561 XRCC6 TSPAN11 CH25H TSBP1 PCYOX1 CMKLR2 CCDC71 ADGRL2 CAMK2B POU5F1 CYBA UBAP2 ZDHHC23 IRF2BP1 SAPCD1 KCND3 SULT1A1 PICALM SLC44A5 TMBIM4 JPH1 GANAB CYBRD1 DNAJC14 RAB3IL1 SKIC2 CYP21A2 RBM14 SMG7 GPR146 CTBP1 HLA-C TAC3 BCAS3 LTBP3 INMT QPRT DNALI1 C1orf146 CLIC1 TMEM132B LRRC69 EGLN1 GRK2 SERPINC1 TIGIT OSBP2 ZBTB14 GORASP2 ATIC SMAD6 C1orf115 GPX1 NAT14 ZBTB3 SHQ1 NT5E ZEB1 LAMA3 AFG2B IMPDH1 DUOXA2 AGPAT1 FOXA1 GABBR1 LSM2 VCPIP1 TAFA4 CYP24A1 AKR1C1 FAM187B IDUA EXOC4 PPM1J MMP24 NSD2 ASXL1 PLCD4 TRIM27 SLC75A1 TIMCC TIA1 SP6 CDC42BPB RBFOX1 BCR ZNF562 NTM PRR23E BARX1 VARS1 EHBP1L1 HNRNPUL2 ANKRD13C DALRD3 CDSN SENP1 GALNT18 POLR1F TRPS1 ZNF445 MSH5 COX6A1 GLB1 BEGAIN SLBP C12orf43 WHR1 SCAI HFE NCAM1 ARFGEF1 CILP2 GLI3 SAMD8 ASAH1 EIF4B TRMT10C CD34 C3orf18 PPP2R3A TRAIP GSS KIAA1143 RILPL2 MET ACTN1 CIMIP7 KLHL40 MAP2K7 MDM4 TNXB SMARCA2 LPIN3 TNK2 TBX2 MON2 MTRFR YPEL2 XBP1 CPED1 PPFIBP1 PRR5 GALNTL6 GFI1 CSPP1 PTCHD3 NGF SCD CDH23 INO80D CDHR4 RPP21 PRR16 MUC22 PSMD6 TRIM38 SHISA5 HLA-E ZNF501 TRIM39-RPP21 ABCB9 TTC39C PLXNB1 EGFLAM KCTD13 CLIP1 PRKG2 OR4C15 HCN1 ATF6B NEU1 PEX5 RETREG1 UMAD1 LMF1 VWA7 POM121L2 AHNAK PPFIA2 HES2 SOX5 ARHGAP15 CELF2 SLC30A6 MRPS15 OTX2 POM121 PSORS1C1 FOXL1 C5orf34 CBX8 PAPPA SYCE1L RNF123 RPS13 TBX15 HGFAC HAVCR1 MST1R KIF22 NDRG2 STYXL2 EDEM2 NR1D1 RHOA TAGLN2 MCTP2 SSBP3 TAP2 CKB ATN1 GPANK1 TTC9C ATP6V1G2 PGS1 C8orf88 TLCD3B C11orf24 IQCC CCER2 ENO2 DGKB GTF2H4 KBTBD8 ITCH R3HDM2 HLA-B GALNT12 INHBE ARID5B CNBD2 GSE1 OR2J2 HHIPL2 CTSF MSRA RILPL1 ERC2 ID1 SYT12 PLEKHA8 CENPL THSD7A TMEM214 CERS5 PSMB5 BPIFA3 FBXL12 OR4C13 THAP7 NF1 OR5D14 ZNF292 SLC37A3 TMA7 NEIL2 TFAP2D KAT5 FAM174B ZSCAN12 SNX32 SLC26A7 TMEM26 BARHL2 BTN2A1 ST3GAL6 CNOT4 GPC6 COLGALT2 PDPR STAG1 ZNF510 ARIH2 USP13 AQP5 LOXL4 DDX42 HOXA7 UBL5 ZNF142 GSDMA SLC22A5 ZNF782 TTLL4 SOX7 DPYSL5 SPDYA LMX1B GATAD2A FAR2 PTER RNF10 TSFM F11R PLEKHA1 SLC35F6 INHBC PTPRC EPN1 C8orf34 POMGNT2 ASIC2 PMM1 ANXA4 ATP6V1C2 BMP4 PRR30 NCOR2 DCAF5 ZFAND2A RBM12 IL20RB PRCD GRM1 SGK3 LRP1B CRYAB DFFB SRL TPX2 FBXO46 TRIM49B OS9 ABCC2 TACC3 TBX18 PRSS16 BTBD16 PIP4P2 CYGB CCDC117 MYO18A TEX29 CAMKMT TMPPE PIN1 OPRD1 CDK2 DNM1 CDK2AP1 CDK5RAP1 ANGPT4 ACKR5 ZNF846 ALPL RSPO1 COX4I2 TMEM43 NCKIPSD GCM1 FTSJ3 VWC2 IBSP NDUFA13 PRRT1 TAOK2 GPD2 BSCL2 BCL2L1 EXOSC7 HSPB2 AMN CNOT9 MYO1A TCF24 ELP2 FDFT1 USP37 KCTD16 TAF3 CRYM SLC17A1 ATP8A2 TFAP4 VPS37B FUT8 AIF1 SSPN CD44 PCCB SBNO1 ZNF827 AGER HNF1A H2AZ2 PSD GMPS RBMS2 CHSY1 LRMDA MTX3 KLHL20 MITF ENTPD1 MUCL3 TRIM15 ESPN ZFP64 HCK COL27A1 H4C11 GALNT16 BNC2 PURB DLAT WSCD2 LEMD2 ARPC5L NKX1-1 VIL1 NXF1 ACTG1 GATM ADO CDK4 TRMT61B TMEM129 GNL2 UPK3B HOXB5 PIEZO1 KIF5A RDH5 RAB11FIP4 CDH10 CCDC91 PIK3C2A MMP2 FAM120AOS HLA-G MOV10 ADAM22 GKAP1 ACOX3 NOL4L CDIPT GKN2 TNFRSF11A CHLSN GOLGA6A TES ADD1 BCAT1 LIN28B DUSP10 DCAF12 PNO1 ASCC1 PDE3A HYAL1 CDC42BPG CLU EGR2 ZNF648 RCN3 CHAD MAU2 OIT3 SLC17A4 C11orf58 SYT14 CFB AMT SLC35D4 PREB CENPA CCNT1 CELSR3 FGF14 TRIM2 ZNF341 TRAPPC5 SLC13A1 TRIM71 CPEB1 SLC7A5 COG6 SOX6 XKR6 PALB2 SERPINI1 PSMC5 DDX39B RORA KNTC1 RARS2 RNF144B KMT5A JAZF1 ROMO1 PACSIN1 FABP3 TNFRSF11B SFMBT1 ETNK1 TSPAN33 PCDH15 STRADA MYL6B CDR2 ARHGEF25 LOXL2 SHCBP1 TEFM UBE2S DCBLD2 GXYLT2 ROR2 SNRNP40 SRRM2 MRPL18 DUOX1 ZFPM1 DENR PPP1R42 KIRREL3 MCM9 DDIT4 H2BC12 IP6K2 CLVS1 POLR2G CFAP77 FLT3 C2 VARS2 CA10 C2orf42 BCL7A ZMAT4 PAFAH1B2 IP6K1 RNF4 FCGRT CBR4 FAM13C PTPDC1 CADM1 PHF2 PIGU ADH6 PSTPIP2 SRRM4 RELA SNRPG MICU1 RNF212 RGL1 EXOC6B EVI5 IQCF1 MYH7B POLD3 ANO4 MYBL1 ANTXR1 PROK2 SORCS1 SHF ZNF804B ABHD16A C2CD5 PPP4R4 EHD4 TUFM SIDT2 AKAP6 MAEA PEX11B HLA-DPA1 EIF3H SDR9C7 HCAR1 CABLES1 RABEP2 C17orf58 C12orf75 ASPHD1 KHK INO80E SARNP TRPC4AP STPG2 BLMH QNG1 NUMB NLRC4 DEK BBLN HLA-A RPAP2 METTL9 E2F1 SPOCK2 CSNK2B WDR43 DNAJC30 CGREF1 PVR SPRTN PARD3B TRIM39 GEM ZBTB7C HOXB8 PCED1B BNIP1 PRKD1 DNAJC1 TMEM267 TAFA2 BMP5 AMPH ARMC5 PTGER4 JADE2 P4HTM OR4C12 JAKMIP3 DDR1 AGBL5 ZBTB39 LYPLAL1 MICA TCF23 DCC DRD3 NFU1 CD79B MAN2A1 MSANTD1 COL11A1 EPB41L1 DUS2 SRSF9 FOXN4 NEMP1 IMP3 GIPC1 MOGAT1 PAX5 ESR1 NLRP11 TRAPPC12 PLCG2 EXOC8 RCN2 SMAD3 TRIM51 PPP3R1 RPP25 ABLIM2 ZCCHC8 ACAN GOLGA1 IL17C MON1A SORCS2 DOT1L ABI1 EIF2AK3 AGMO TRIM31 RPL28 DAG1 UNC119B TSSK6 ZNF322 SLC14A2 NECAB3 SLC44A4 SNRNP35 PLAGL2 SFTA2 DGUOK HLA-DRB5 TCTA H4C8 FAT3 PITPNM2 ZKSCAN7 DLK1 CALN1 LOXL1 TP53INP2 ZNF423 MYLK2 EOMES NPC1 METTL1 OTOA SKIC3 CCDC47 CAPN10 LSAMP DYNC1I1 GATC PRKAR2A NECTIN1 MMS19 B4GALNT1 TOB1 H1-2 AAK1 SPON2 CUX1 NFS1 ZBTB37 FAM120A RSRC2 OMG COLEC10 ZCCHC2 KRTCAP2 GPSM3 STK36 ATP2A1 ADAMTS6 RDH16 EVI2A OGA DDX19B YJEFN3 COL5A2 TUBB FGFR3 CSMD2 ERC1 ZDHHC16 NAP1L5 SERPINA10 USP4 FGF6 DYNC2I2 TIMD4 TBC1D21 BTBD10 KPNA2 CHSY3 GDPD3 SNAI3 PHF20 OR4A5 GPCPD1 THEMIS BBS5 KLHDC8B ATP6V1G3 CSHL1 UBA7 SLC25A13 HSPA1B OR4C46 GMCL1 ARSK TMEM89 LRRC7 MYO7A ALDH1A2 TM9SF3 PNLDC1 NOP14 DEFB136 POLR3E CCDC51 H2AC6 STAC QRICH1 HSCB TBX6 TM6SF2 MSL2 ABT1 CYRIB TMEM182 SNU13 GDF7 STX1A MRGPRF TBXT OTUD6B ITGB8 MMAB ZNF536 NMRK1 MBOAT2 RHOC SP2 ANXA2 TNRC18 SEMA7A AGAP2 IGFBP3 MACROD2 GRN AOPEP ZMIZ1 PCOLCE2 MYPOP CALCOCO1 SWI5 CYB561 TSPAN12 TAX1BP1 GABPB1 MAN2C1 WNT2B DPF3 SLMAP INAVA RABGAP1L MAPRE3 PLA2G12B CRLF3 RBM39 PIGN SLC29A3 RAB11FIP3 IGFBP7 MAGI2 HDC PPP2R2B GASK1A TAGLN UBE3D PMEL BPTF DESI1 CREB5 RFPL4A KDM6B AP5B1 QARS1 ACADS CPNE1 ALG10 NOTCH4 AAR2 TFEC SLC25A20 SPAST TRIM29 SPATS2 LLPH PLA2G1B SPMIP2 SPTAN1 CRP EGFL8 MPHOSPH9 NRP2 NPY TFRC LARP1 NAA38 SLC9C1 DMP1 PWP1 HLA-DQB1 SORCS3 LACRT APEH SIPA1 EXD2 CNTNAP5 MST1 ZNF451 DNAAF10 IGFBP1 MATR3 PAIP1 USP19 MRPL11 GLB1L3 ABHD1 CAPZA1 SLC67A2 EBF2 CTDSP2 TCF19 C1QL4 TANC2 OGFOD2 WWOX TGFA SLC35G2 FBXW12 SNRPC ZCCHC17 WDR38 ILRUN WFIKKN2 CCDC62 PINX1 DDX19A BLTP3A RABEPK BSN DXO ATXN2L DAGLA ATP8B3 GAS2L1 BUD23 DPYS GPC5 TRAPPC11 C1orf21 CNBD1 HM13 HAUS1 TRIM26 CHST3 SYNPO2 AARS1 LAMB2 DLL1 NCK1 METTL25 MARK3 KCTD15 GALNT14 FAIM WDR6 OR4A16 ETV1 NPSR1 PPP1CB EPHB1 KDM2A SH2B1 TANK SARDH NPAS3 SNIP1 ORC3 CRIM1 FCER2 UVSSA TSPAN31 ZFP57 HMGN4 PPP6C IGDCC3 MYOZ1 PDE8B KIF15 TM9SF4 PIK3C2B MLEC HLA-DRA P2RX6 DIRAS1 CBX4 RGS12 ATXN7 H2BC4 DUSP7 CFL1 SNRNP27 ZNF681 BCL2L2-PABPN1 SYNE4 STOML1 PLCH2 NFATC3 THRA COQ5 GRK4 MEAF6 EMILIN1 H1-6 NICN1 MEPE IGFBP6 MAP1LC3A SETBP1 NELFE OVOL1 FLOT2 TRPM8 ZNF365 TTC14 HLA-DQA1 SMG8 DOC2A H2BC11 PRRC2A LRRN4CL STK32C ST7L PFKM UBE2R2 IQCH LPAR1 PABPN1 GBA1 ARID5A EHMT2 CTXN3 HTT ZDBF2 MOB3B FIMP1 HEMK1 NUDCD3 ACOT7 FAM124B NTF3 GDF11 FLNB C2CD3 GRM3 SULF1 PSMD9 OASL BTN2A2 POP5 EIF4E3 NECAB1 TMEM219 PPT2 RANBP17 CMIP DYSF DYNLRB1 AUTS2 ASB7 DYNLL1 H2AC1 MYCL KCNK3 TGFBR3 COMMD6 SNX2 RNASEH2C PBX2 PXMP4 KLHL41 ZNF710 RSPH6A ZNF660 GSDMC SNAP91 ISL1 CITED2 MEI1 SLC35B4 NUCB2
Column: JSP2-8-e70109-s001.xlsx-Table_S5-Table_S5_MAGMA_gene-based_test_identified_significant_genes_associated_with_intervertebral_disc_degeneration

Genes (1173): KCNIP2 NCAM1 QRICH1 TFAP4 SLBP DXO TRIM71 PPP2R3A COL11A1 ARHGAP23 TOB1 AGER ANKRD13C RGL1 EIF3H THRA RNF4 POLR2G PAPPA GRN GLB1 KIF3B NCOR2 C2CD5 FABP3 HLA-DRB5 MMP24 SFMBT1 INHBE EHMT2 ZNF782 KCNK3 NGF CDCP1 MTRFR TRIM15 LMX1B DPF3 COX6A1 CFAP77 CTSF PTPRG SRRM4 UMAD1 KLHL41 ABLIM2 LRRC3 H4C12 CYTH2 MLEC KBTBD8 SMARCA2 PGS1 SPTAN1 CLIP1 FAM120A TBXT NTF3 KCND3 TMEM89 TSSK6 TBX18 DNAJB1 SETBP1 GRM1 THSD7A PAFAH1B2 ASPRV1 SNX2 INMT CPNE1 NEU1 CPEB1 ZDBF2 ABI1 BPTF OR4C46 LTBP3 OR2H1 DNAJC14 GALNTL6 ILRUN H4C1 CDR2 NTM H2BC1 TMEM267 ZNF846 SLMAP CDK2AP1 SLC35F6 HES2 TES COLGALT2 DPP10 DUS2 SERPINC1 STX1A NPY PCOLCE2 TUBB GDF7 LRRN4CL NICN1 SYNPO2 CLVS1 KLHDC8B CAPN10 ENO2 CCDC91 H4C5 EEF1AKMT3 ASPHD1 NPM3 FOXL1 LEMD2 LRRC40 GEM TIMCC HFE PCDH15 PCED1B TUFM CLEC3B TRPM8 KPNA2 DENR RAB11FIP3 SEMA7A ENTPD1 IQCC MOGAT1 KMT5A AFG2B C17orf58 AQP5 TAOK2 UNC119B DOC2A MAP2K7 MACROD2 METTL1 MYO18A TEFM WDR43 NAT14 CA10 TM6SF2 DDAH1 EXOC8 WHR1 RILPL2 C12orf43 FCGRT DYSF PPM1J ATAD5 NF1 ZNF710 NLRC4 SNU13 EBF2 SNRPC ATXN7 STRADA P2RX6 SLC35B4 GFPT1 MMP14 KLHL20 TGFA RDH16 ZNF501 CCDC47 USP19 RHOA INHBC LRRC7 SNAP91 CGREF1 C1orf21 EHBP1L1 BAZ1B POM121C SH2B1 SLC9C1 RP1L1 ACOX3 CREB5 RGS12 PWP1 C6orf15 COMMD7 TACC3 TBX15 KDM6B STAC EXD2 FBXO46 CYB561 TIGIT IQCH ALDH1A2 PCDH9 NDUFA13 IP6K1 MPHOSPH9 RBM39 GXYLT2 BTN2A2 SLC35D4 POU4F2 ZNF142 CD34 SLC17A1 TNFRSF11A QNG1 ZCCHC8 MICA ATXN2L SDR9C7 MSH5 ATP8B3 GLB1L3 THAP7 C1orf146 NPEPL1 SAPCD1 COL5A2 ZNF451 ARPC5L SLC30A6 TRIM38 EGLN1 FDFT1 ATP6V1C2 TRIM31 GSDMC TASOR TMEM214 LRRC69 CD79B POMGNT2 GABPB1 P4HTM NAA38 DYNC2I2 AUTS2 TNXB PBX2 SNRNP35 EIF4E3 TSPAN11 CHLSN NXF1 PHF20 PTER ZNF827 SAMD8 AP5B1 CYGB NUCB2 WSCD2 ZNF445 PHF2 ZFPM1 PIEZO1 H3C1 SHISA5 AGMO MON2 GALNT18 TSNAX CBX8 ATP6V1G3 STOML1 EHD4 DIRAS1 PRDM4 ZFP64 PRRT1 PPP3R1 RDH5 ATP6V1G2 SORCS3 UBE2R2 TMEM129 CYP27B1 GFI1 BNIP1 C11orf24 CTXN3 CRP POU5F1 PINX1 CENPA DYNLL1 MYO7A ABHD16A CELSR3 DEK ARFGEF1 POC1A ASCC1 SOX5 STAC3 ST3GAL6 LYPLAL1 TRIM29 ACAN ALG10 DNM1 TSFM MST1 LOXL4 POP5 MAP1LC3A PNLDC1 NAP1L5 GMPS DNALI1 C2CD3 CRYAB SLC7A5 ST3GAL2 SCAI WNT2B ABT1 RPS27L ZFP57 TRAPPC5 PIGN DALRD3 OR4A5 SOD2 GATC H2AC1 NRP2 ITGB8 PSMD6 RNF212 C11orf58 RBFOX1 CBR4 RNF144B GCM1 SIM1 SOX7 LLPH TPX2 PLA2G12B CDH23 NSD2 YPEL2 PIK3C2A DNAJC30 USP4 DYNLRB1 TGFBR3 PTPRC GLI1 MEPE TAGLN HTT ANTXR1 RPAP2 C5orf34 TRIM39 USP37 AHNAK HGFAC GOLGA1 PLAGL2 H2AC12 COL27A1 C2orf42 CTU2 GPX1 BCL7A MAEA CCDC71 PCNX3 ARK2C FLOT2 H1-6 EPHB1 POLR3E SRRM2 EVI2B SLC44A4 PEX5 DOT1L TRIM49B RABGAP1L MRGPRF EGR2 ERC1 HLA-A EOMES PMEL ATP2A1 NELFE DDX19A CCDC117 IRF2BP1 BBS5 GPC6 ATF6B TRIM39-RPP21 WFIKKN2 MARK3 OTUD6B CLIC1 SUGP1 AKAP6 GPSM3 IL17C CFL1 PALB2 BCL2L1 FAT3 SENP1 MRPL45 ARID5B NDRG2 BSCL2 ZDHHC16 MBOAT2 ZEB1 FAM174B CYBA SPOCK2 MAN2A1 CDC42BPG LAMB2 CAMKMT IBSP TAFA4 TMEM132B SPRTN CDK2 PSORS1C2 CITED2 PCYOX1 HLA-G FAM187B DDIT4 COMMD6 SYCE1L PPP1CB C3orf18 SNAI3 OR4C12 TLCD3B BLTP3A MYBL1 NUTM2G MTMR9 OSBP2 RANBP17 H2BC11 EXOC6B EPN1 KRTCAP2 FAM13C TSPAN33 IMPDH1 OASL TSPAN31 GMCL1 MRPS15 RNASEH2C ZNF638 UBL5 LSAMP ZSCAN12 SLC35G2 SLC25A21 SRSF9 ZNF681 GASK1A SCAND1 MYL6B LIX1L SPAST LPIN3 IDUA SLC35G5 B4GALNT1 SLC35G1 DMP1 F11R PRKD1 TRAPPC12 TAC3 FOXN4 BTBD16 MTX3 TFEC STPG2 CCHCR1 HCAR1 FLNB DESI1 PMM1 POLD3 CSHL1 PTGER4 FLT3 HLA-B RPP25 SYT12 NKX1-1 CHSY3 ABCB9 ORC3 SLC29A3 FGFR3 SOX6 ZMIZ1 GLI3 VARS2 JAZF1 BARHL2 TBX6 FAM120AOS DDX42 MCU DNAAF10 ZNRF3 ESR1 OGFOD2 AARS1 SULT1A1 CCNT1 TAFA2 HLA-DQA1 XBP1 RRP7A CNBD2 GANAB METTL25 SMARCD2 CUX1 ZBTB39 PDPR C8orf34 EXOSC7 RPS13 ADO FTSJ3 BMP5 CCDC51 HSCB CPED1 NUMB OTX2 BTBD10 TP53INP2 NANS AIF1 SARDH ZBTB7C THEMIS RSPO1 DCAF12 FAM53A PLEKHA8 SNRPG SP2 FUT8 TFRC GIPC1 DUOX1 SPMIP2 EGFL8 DDR1 PSTPIP2 IGFBP7 SP6 RBM12 TAX1BP1 ARL6IP4 VPS37B MYH7B SLC25A13 PIP4P2 SNIP1 MST1R RMC1 PCCB RHOC AMPH DLL1 DRD3 OR4C15 SMG8 AOPEP ZDHHC23 SSBP3 ASXL1 MMAB MCTP2 SLC17A4 CCER2 TMA7 HYAL1 GTF2H4 SCD ASAH1 LOXL1 ACADS MYO1A FOXA1 GPCPD1 PVR ANGPT4 CSPP1 CRYM QPRT DUOXA1 KNTC1 NT5E BCAT1 TAP2 BBLN CYBRD1 SLC37A3 B3GALNT2 ARID5A CFB CERS5 TBX2 SYNE4 HLA-DQB1 ESPN LRP1 TRAIP ZBTB3 GAS2L1 FAM120B BHLHE40 HLA-DMA MAPRE3 NOP14 TAGLN2 ALDOA HSPB2 HEMK1 PROK2 PSORS1C1 TRMT61B AMT HLA-F TRPC4AP SLC26A7 ASIC2 SPATS2 VWC2 EVI2A EVI5 TANC2 MOV10 ACTG1 VCPIP1 RPP21 VARS1 GABBR1 KCTD13 GSE1 ETNK1 ACOT7 BNC2 VIL1 ZCCHC2 C8orf44-SGK3 ATIC CALN1 SWI5 RBMS2 LRMDA HNF1A RPL35 SHCBP1 DDX39B SBNO1 EMILIN1 RSRC2 WWOX IL20RB CADM1 PIGU MSL2 TMEM43 BCL2L2-PABPN1 RBM14 PAX5 TCF24 KCTD15 BTN2A1 COX4I2 CYP24A1 LACRT HOXB5 TRIM2 SERPINI1 DAGLA HIF1A TTLL4 PPP4C GBA1 PPT2 MAN2C1 GRK2 PACSIN1 CYP21A2 RUSF1 PRRC2A H2AZ2 GALNT12 TCTA DTX3 GORASP2 SNRNP27 PRCD RAB19 NECTIN1 PRKD2 FAR2 CSNK2B MYLK2 GKN2 PRKAR2A LRP1B ZNF804B MICU1 CNOT9 DCBLD2 TSBP1 MRPL11 FAIM CTBP1 PRR30 CRLF3 LMF1 BMAL1 ZNF562 MET TMEM26 ANXA2 MRPL18 E2F1 BUD23 KIF22 ZNF292 GDPD3 PLA2G1B KIRREL3 ACKR5 LOXL2 DDX19B TANK PXMP4 LPAR1 HDC FIMP1 NPIPB8 HAVCR1 C1orf115 CRIM1 LAMA2 BCAS3 CMIP CLEC18A ZKSCAN7 TTC9C CHAD FKBPL ZFAND2A PRR5 MMP2 GDF11 DGUOK AAK1 OMG TRIM27 NFS1 GRK4 HHIPL2 TMEM219 TAF3 RNF5 TM9SF4 ISL1 SERPINA10 TSPAN12 ARSK BLMH TFAP2D UBE2S NFU1 NPAS3 USP13 ANXA4 ZNF423 ANO4 DFFB MEAF6 NECAB1 NEMP1 GSS AAR2 RNF10 CIMIP7 DPYS ADD1 TEX29 HOXA7 SULF1 CABLES1 IGFBP6 ZCCHC17 NPSR1 PTPDC1 ATRIP SLC44A5 RNF123 ZNF536 SLC39A6 R3HDM2 APOM PPP1R42 CYRIB NOL4L GRM3 RORA HLA-DRA PPP2R2B TECR SH3GL3 GPR146 CMKLR2 DPYSL5 BMP4 ZNF365 OVOL1 DAG1 PPP4R4 ST7L AGBL5 CNOT4 SRL ADAMTS6 H2AC6 WDR38 BARX1 JADE2 ZMAT4 RFPL4A KHK H4C3 XRCC6 OTOA ADH6 RABEP2 DUSP7 COPS5 PURB SIDT2 PRR16 MSRA VWA7 DEFB136 MMS19 PDE8B LARP1 SMG7 FGF14 CDK5RAP1 POM121L2 ARIH2 HTR1A GPD2 PRR23E PLCG2 SKIC3 SNX32 RARS2 RETREG1 NCK1 GALNT16 PEX11B PICALM CCDC62 POLR3GL VRTN ZBTB14 BEGAIN HCK ATN1 COG6 PTH HCN1 JAKMIP3 RPL28 NR1D1 TBC1D21 GSDMA HLA-E TRMT10C RABEPK COLEC10 PREB EPB41L1 PFKM FGF18 ELP2 CNTNAP5 SLC13A1 CHSY1 CNBD1 MRPL52 ITCH STRN4 SHF IGDCC3 ROMO1 ZNF510 SSPN ZNF683 DLK1 GPC5 TMEM182 CD44 PTCHD3 ERC2 HNRNPUL2 GNL2 RILPL1 ATP8A2 EXOC4 GPANK1 TTC14 CAMK2B MOB3B ASB7 PLEKHA1 ABHD1 MSANTD1 PLCH2 TRPS1 ARMH3 HSPA1B GATM SMAD6 RSPH6A MATR3 SPON2 MUCL3 ROR2 DYNC1I1 PLCD4 ZNF660 OS9 TRIM26 CDH10 IQCF1 ACTN1 CALCOCO1 UBA7 HLA-DPA1 ADGRL2 PARD3B TRIM51 WDR6 ZNF648 POLR1F KIAA1143 EIF2AK3 COQ5 AKR1C1 YJEFN3 SLC67A2 RAB11FIP4 ZNF561 NEIL2 CTDSP2 OR4A16 ID1 INAVA UBAP2 CSMD2 FBXW12 POM121 BSN AGPAT1 C12orf75 DUOXA2 ZNF341 PLXNB1 DNAJC1 IMP3 TTC39C HOXB8 MDM4 INO80D OR2J2 HLA-C PDE3A RALY NMRK1 MITF TIA1 AGAP2 PITPNM2 PRKG2 MAU2 TM9SF3 TNRC18 TMPPE MUC22 SETD3 SNRNP40 RAB3IL1 STK36 IGFBP1 KCTD16 RELA APEH AVIL H1-2 DCC SIPA1 C1QL4 CDC42BPB MCM9 CDHR4 FAM124B OPRD1 C2 DLAT FGF6 SARNP NOTCH4 ARMC5 MAGI2 PPFIA2 GOLGA6A IP6K2 LIN28B PPFIBP1 PNO1 JPH1 SHQ1 HAUS1 IHO1 SLC75A1 BPIFA3 EGFLAM MON1A NPC1 TPM1 GKAP1 PAIP1 H4C11 SORCS1 KIF5A STK32C CDK4 GATAD2A CBX4 SMAD3 FBXW5 TIMD4 PIK3C2B MYCL LAMA3 PSMC5 AMN NCKIPSD METTL9 PABPN1 SYT14 DUSP10 TMBIM4 CH25H OGA XKR6 SPPL3 RCN3 FBXL12 PGPEP1 SHISA6 ALPL SPDYA TNFRSF11B NLRP11 MEI1 C8orf88 DGKB SIL1 PSD OR4C13 SFTA2 UPK3B SGK3 CAST PPP6C TNK2 ADAM22 SLC22A5 MIPOL1 KIF15 DCAF5 INO80E ETV1 PIN1 GAK CELF2 MYPOP CILP2 ABCC2 STAG1 HM13 SKIC2 H4C8 RCN2 EIF4B CKB KLHL40 RIOK3 TCF19 NUDCD3 GNAO1 BCR GALNT14 LSM2 CDSN FOXP2 ARHGAP15 FCER2 NFATC3 TCF23 H2BC12 SLC14A2 ARHGEF25 UBE3D MYOZ1 ZNF322 KDM2A UVSSA IGFBP3 HMGN4 NECAB3 SLC25A20 BRD3 SORCS2 OIT3 CLU PRSS16 CENPL ZBTB37 OR5D14 CAPZA1 PSMB5 CHST3 EDEM2 TRAPPC11 CDIPT KAT5 TAS2R16 H3C2 PSMD9
Column: JSP2-8-e70109-s001.xlsx-Table_S5-Unnamed_1

Genes (27): ADD1 AAK1 SLBP GAS2L1 TACC3 SLC30A6 ZNF638 MAPRE3 ZNF142 RNF212 GRK4 GFPT1 MSANTD1 NRP2 TRAPPC12 GALNT14 HGFAC RRP7A SLC75A1 CCDC117 EXOC6B XBP1 CGREF1 KHK PLCD4 TMEM129 ZDBF2
Column: JSP2-8-e70109-s001.xlsx-Table_S6-Table_S6_The_results_of_Mendelian_randomization_analysis

Genes (6): XBP1 GFPT1 MSANTD1 ADD1 SLC30A6 MAPRE3
Column: JSP2-8-e70109-s001.xlsx-Table_S7-Table_S7_The_results_of_Bayesian_colocalization_analysis; JSP2-8-e70109-s001.xlsx-Table_S8-Table_S8_Differential_expression_analysis_of_six_genes

Paper: PMC12414482 (part 3 of 3)
